Paper: PMC12809976
Source: Rummagene, which extracts columns of genes from supplementary tables. Genes are given as human symbols even where the study used another organism, and not in the table's order.

Column: 13058_2025_2182_MOESM9_ESM.xlsx-Sheet1-Table_S4_DeepPurpose_Combined_with_AutoDock_Predicted_Potential_Target_Compounds_for_6_Genes
Genes (6): HSPA1B, MYADM, IER2, BAG3, NR4A2, TUBB2A
